Gene lists read by software from the paper's tables and supplementary files (Rummagene). Names were converted to human gene symbols, whatever the organism studied; row order is not kept.

Genes (26): ZYG11B, TPM1, SERPINH1, DECR1, SLC25A1, ZNF366, ATP6V0D1, DEDD, FLOT2, NPM1, YWHAQ, TWF1, MAPK1, FLII, NEFH, THY1, DPM1, YWHAZ, MPRIP, ARHGAP23, EEF1A1, HNRNPA3, ANPEP, SLC25A5, CAPZB, EIF2S1
Column: fcell-08-00691.nxml--The_abbreviation_of_proteins
Caption: mass spectrometry. For this purpose, VB1 was linked to modified gold nanoparticles (Figure 2). **Table 1**  The 26 possible target proteins of VB1MPRIPFLIIANPEPFLOT2SERPINH1ARHGAP23EIF2S1TWF1NPM1EEF1AATP6V0D1HNRNPA3TPM1NEFHMAPK1CAPZBYWHAQYWHAZZNF366SLC25A1DPM1SLC25A5DEDDDECR1ZYG11BTHY1

Paper: PMC7413062
